Paper: PMC10834787
Gene lists read by software from the paper's tables and supplementary files (Rummagene). Names were converted to human gene symbols, whatever the organism studied; row order is not kept.

Column: fphar-14-1328398.nxml-TABLE_1-Gene
Genes (13): ADA, ALPL, ENPP1, ENPP2, ENPP3, ENTPD1, ENTPD2, ENTPD3, ENTPD5, ENTPD6, ENTPD8, GAPDH, NANOG
